Gene lists read by software from the paper's tables and supplementary files (Rummagene). Names were converted to human gene symbols, whatever the organism studied; row order is not kept.

Genes (10): LAPTM4B, NR3C1, CKS1B, NXPH2, LRRC3C, SEMA6D, BMF, UBC, TMEM86A, ELAVL1
Column: srep20837.nxml--Gene
Caption: were examined in the promoter region or around the transcription start site via MeDIP-qPCR (**Table 4**)  DNA methylation analysis of genes of interestnon-manipulatedBMFCKS1BH2B-ILAPTM4BLRRC3CNXPH2SEMA6DTMEM86AELAVL1NR3C1UBC

Paper: PMC4748411
